Paper: PMC6515658
Source: Rummagene, which extracts columns of genes from supplementary tables. Genes are given as human symbols even where the study used another organism, and not in the table's order.

Column: 12967_2019_1907_MOESM2_ESM.xls-Foglio1-Target_gene
Caption: of this study, we compared the expression between leiomyosarcoma and smooth muscle tissues of 11**2**  Additional file 2: Table S2. miRNAs targets predicted by TargetScan with cumulative weighted context score cut-off level of − 1.0 or smaller
Genes (404): SCRT2, MOB3A, LPP, ROR1, APEX1, TFRC, IGDCC3, ZNF544, RIMS4, SACK1F, C2orf69, TET1, CAPS2, TTBK1, TSPAN11, ZNF850, SLC10A6, AK3, MUC19, SOX12, USP44, PTCH1, POLR2K, ZNF225, KBTBD8, CDS2, ARL8B, DRAXIN, SETD1B, SH3BP5, GNG13, MAPK13, DAZ3, THRSP, KRTAP10-1, SLFN5, CACNG8, CSRNP2, IQCK, CPTP, FSCN1, CORO1C, SH3PXD2A, CD3E, FAM53A, SSR2, CARNS1, TBC1D19, FAM89A, ELAVL3, ZNF616, SHISA6, RPL30, C5orf24, ZNF500, MKI67, TLCD2, TPPP, BOK, MYCN, F7, COG8, KCNJ9, PLEKHG4B, CCL22, SPANXN5, SNX22, ZNF267, HS6ST1, PRX, STIM1, PDCD1LG2, CROT, SMCO3, NFIC, URM1, ZNF654, OPCML, ATF6B, GOLGA6L2, FN3K, LIN28B, CACNG2, ZNF99, PTAR1, POU2AF1, CYB5B, MUC16, HELLS, SFTPA2, B4GALT4, SPN, CSRNP3, IL17REL, PPP1R12B, CDC14B, ARHGAP17, BSN, CADM2, EVL, OGFRL1, LMLN, SYT12, ZFYVE28, PNMA5, ZNF568, LYPD8, NUTM2E, CXCL2, GABRG1, FAXC, KCNC1, LY6G6C, UBE2W, ZNF91, SLC46A1, PNRC1, QSOX1, RNASE13, PTPRT, FOSB, DMTN, ZBTB7A, SPRED3, KCNJ6, NR6A1, ZHX3, NOVA2, PNRC2, SIX6, MCMBP, PLBD2, SNX10, GAPT, PHF12, PHYHIP, OSBPL2, CIB2, KRTAP10-10, ANKIB1, CARTPT, FZD3, HSPB7, PPP1R9B, PRRT2, SYNGR3, SPC25, SMIM14, GLIPR2, ZNF343, ZNF853, CASKIN1, MEIS1, INCENP, SRSF7, GRIN2B, DYNLRB1, ZNF385A, GCC2, XYLT1, BSPRY, COL3A1, ZNF507, ZNF791, IGIP, ALPK3, POLR3H, TMEM235, GIGYF1, GPLD1, HNF4A, IGSF6, TRIM71, CYBC1, MT-ATP8, PRY, DAGLA, SZT2, ADAM22, TIMM17B, CD300E, FANCC, ANKRA2, CHTF8, DST, RNF8, MAP3K20, MOB4, HNRNPA1L2, TSPYL1, SCOC, CCNE1, CTDSPL2, CREBRF, TFPI, GRIK3, SCLY, POLR3G, ELSPBP1, NMU, GIPC3, XKR7, S100A9, GDPD5, SCGN, SNX29, RP9, PHC2, SINHCAF, TMEM61, GSG1L, ZNF813, ITGA1, TMEM239, SNX2, FOXP4, IPO7, TMEM167B, CNIH2, COL1A1, SARM1, RUFY4, TMEM41B, RASL10B, RRM2, GARRE1, YPEL4, SEM1, FADS6, LRTOMT, ACKR2, HDAC11, OMP, CDS1, HOXA7, PTH2, CLDN19, XRCC5, HIPK3, FHIP2B, ATAD2B, VAMP1, TET2, COL12A1, TMEM213, RSPH3, ZNF571, H6PD, NDUFA11, KRTAP10-5, PFDN1, ZNF514, C20orf96, MEIS3, ZMYND11, EFNA2, IQSEC2, HOXA6, PPARD, TMEM41A, CCDC180, RTKN, APTX, CYB561D1, ZNF800, SLC39A13, COQ4, DTNBP1, MC1R, DAZ1, SPIN4, PPP2R2D, LRRC56, ATXN1, FAM222B, NIPA1, DAZ4, SLC6A19, PI15, MGAT3, GAGE12B, CPLX2, IL36R, SNX16, TIMP1, ADAM29, SLC8A2, FAM169A, CDK6, ZDHHC11, ASPNAT, TRUB2, SNRPD1, FMR1, ABHD17C, IL1RAP, ADAT1, FIGN, TAPBP, ZNF256, SPANXN1, NHERF2, DIPK1C, PRY2, HMGA2, PAX5, RAB3IL1, HOXC8, APOC2, TMEM178B, CXCL16, CC2D1A, BTD, MYO15A, VPS37C, SMAD5, PDZK1IP1, LRP8, IL12B, CSF2, GPR37L1, C10orf105, CDC42BPG, SLC31A1, FBXW8, CREB5, TET3, SMYD5, TBCA, NUP42, LYNX1, KRABD4, CNPY2, DDX11, FXYD7, KLK4, ARHGAP32, ATP8B3, HMGN2, UBE2D1, CTDSPL, PTMS, IL6ST, ZNF460, IER3, CLSTN2, LCMT2, DEFB110, DAZ2, NDUFS7, NDUFB1, SNX8, INMT, PATE4, TTLL12, CYP3A5, CACNA1A, CBARP, TNFRSF13B, NDST1, FAM86B2, NBPF6, TOR2A, SIX5, CFAP107, ISY1-RAB43, IMMP1L, HOXB8, ZNF525, ARL2, BSDC1, MNT, VASH1, RBM24, PLK2, HRK, PTBP1, MGRN1, QKI, OSGEP, PRXL2C, GPRIN2, KCNC3, DEGS1, PFN1, TBC1D13, TP73, FCER2, PCDHGC4, ANKRD52, ARID3B, MARCHF4, PDX1, ALX4, PRR32, GPX3, CCL7, RHOXF2B, PCDHGB1, SUV39H1, SEC14L1, PSME3, ZNF469, HIRIP3
